Paper: PMC8482304
Gene lists read by software from the paper's tables and supplementary files (Rummagene). Names were converted to human gene symbols, whatever the organism studied; row order is not kept.

Column: jamapsychiatry-e212099-s003.xlsx-S_T_3-Unnamed_3
Caption: eTable 3. Variants significantly associated with depression (P<10-5) in the East-Asian discovery meta-analysis and their results in the largest depression GWAS in Europeans  Click here for additional data file
Genes (41): METTL24, GPHN, ARHGEF12, GGTLC1, CLVS1, SLC7A8, ACOXL, SHISA6, NEGR1, TNC, KCNB1, TRIT1, ST8SIA1, AGMO, DCDC1, SMARCA2, ALCAM, STEAP2, PIK3C3, FAM78B, TRIL, HSD17B11, NIPAL3, EIF5A, TNR, OXER1, ERN1, EIF4G3, GRHPR, MTCL1, RBM43, CNTN1, HS3ST5, ETV5, OR51E2, MCC, FXN, ABCA13, PTPRD, DLD, LAMP5
